Paper: PMC12812444
Gene lists read by software from the paper's tables and supplementary files (Rummagene). Names were converted to human gene symbols, whatever the organism studied; row order is not kept.

Column: evcna-6-4-1079.nxml-Table_1-Unnamed_0
Genes (44): CCL3, FLT3LG, TNFRSF21, NTF4, IL13RA1, PI3, IL6, TIMP1, BMP7, PLAUR, GDF15, IGFBP2, FAS, CCL2, FGF2, KIT, IL1RN, VEGFA, CSF1, PDGFA, CXCL8, SERPINE1, ANG, IGFBP4, KDR, TIMP2, MIF, CCL5, CTSS, IL11, HGF, ICAM1, IGFBP1, IGFBP6, TNFRSF11B, IGFBP3, TNFRSF1A, ALCAM, AREG, CD14, IL7, EGFR, INHBA, BMP5
